Paper: PMC9487063
Source: Rummagene, which extracts columns of genes from supplementary tables. Genes are given as human symbols even where the study used another organism, and not in the table's order.

Column: 12957_2022_Article_2768.nxml--Biomarkers
Caption: in order to learn more about STMN1’s function in the tumor immune microenvironment (Table **3**)  Correlation analysis between STMN1expression and immune cell markers in HCCCD19CD27CD38CD79ACD3DCD3ECD2CD8ACD8BCXCR3CXCR5BCL6ICOSIFN-γ (IFNG)TNF-α (TNF)IL12RB2STAT4STAT1CD94 (KLRD1)BET (TBX21)STAT6CCR3CD4STAT5AIRF4SPI1CCR10CD25 (IL2RA)CCR8FOXP3PD-1 (PDCD1)Tim-3 (HAVCR2)CTLA4LAG3GZMBINOS (NOS2)IRF5COX2 (PTGS2)CD163ARG1VSIG4MS4A4ACD80PDCD1LG2CD40TLR7CCL2IL10CD86CD115 (CSF1R)NCAM1KIR2DL1KIR2DL3KIR2DL4KIR3DL1KIR3DL2KIR2DS4CD314 (KLRK1)CD7XCL1CD11b (ITGAM)CD15 (FUT4)MPOCD1CHLA-DPB1HLA-DQB1
Genes (53): CD4, CD8B, SPI1, HLA-DQB1, VSIG4, CD163, IL10, CD80, CD19, STAT5A, KIR2DS4, CD3D, XCL1, CD3E, CD27, NCAM1, IL12RB2, CD8A, BCL6, MS4A4A, KIR2DL4, CCR3, CD86, IRF4, CTLA4, ICOS, STAT1, CCR8, IRF5, KIR2DL3, HLA-DPB1, GZMB, ARG1, CD79A, CCL2, TLR7, CD40, KIR3DL2, STAT4, FOXP3, STAT6, KIR3DL1, CD1C, CCR10, CD2, KIR2DL1, PDCD1LG2, CXCR5, CD7, CXCR3, MPO, LAG3, CD38
